Paper: PMC10582910
Source: Rummagene, which extracts columns of genes from supplementary tables. Genes are given as human symbols even where the study used another organism, and not in the table's order.

Column: jiad075_supplementary_data.docx-0-Unnamed_0; jiad075_supplementary_data.docx-1-Unnamed_0; jiad075_supplementary_data.docx-2-Gene; jiad075_supplementary_data.docx-3-Unnamed_0
Caption: 5 principal components of the genetic data. The adjusted models are presented in the **Supplementary Material**  Click here for additional data file
Genes (5): IKZF3, GSDMB, GSDMA, ZPBP2, ORMDL3
